Paper: PMC9924296 (part 2 of 2)
Source: Rummagene, which extracts columns of genes from supplementary tables. Genes are given as human symbols even where the study used another organism, and not in the table's order.

Column: bcd-21-0050_supp.table_1_suppst1.xlsx-E_508084_eWGS-ensembl_gene_id
Caption: Click here for additional data file
Genes (131): ABO, ADA2, ADAM22, AKT3, AOAH, AP1S3, ARFGAP3, ATG7, ATP5PO, BCAS3, BDP1, BMP8A, BOD1L1, BPNT1, BRD10, BTBD9, CAMK1D, CCND3, CDH9, CDK13, CDK6, CDKL5, CDS1, CEP120, CIROZ, CNNM2, CTBP1, CYP2W1, DENND1A, DERA, DISC1, DLGAP1, DOCK10, DST, DYNC2I1, EHBP1, ELOVL5, ERLIN2, ERP44, EXOC2, FAR1, FARSB, FGD4, FGD6, FOXN3, FOXP1, G3BP1, GABPB1, GAS7, GMCL1, GSE1, HELZ2, HERC4, HHLA2, HNRNPH3, HSDL2, IGHMBP2, IKBKB, IL33R, IPMK, ITGA6, ITPKB, JAKMIP2, KIAA0825, KIF2A, KIN, KLHL2, LAMA2, LGALS9, MACF1, MAP2K5, MAP3K5, MBP, MKLN1, MLC1, MPZL1, MTMR3, MUC5B, NBPF1, NEGR1, NOTCH2, NPRL3, NSD1, OSBPL8, PABPC1, PAQR3, PDS5A, PDZD2, PLEKHM3, PLXDC2, PPP2R5E, PROK2, RABL6, RNF10, RUFY2, SEC24D, SEL1L3, SENP6, SEPHS1, SERGEF, SHOC1, SHOC2, SHTN1, SLC22A15, SLC35F2, SMYD3, SPDL1, SPG7, SRBD1, ST3GAL6, SVIL, TANC2, TBX1, TCF12, TLE4, TMEM220, TMEM63B, TNRC18, TRPM7, TSHZ2, TXNDC11, UBAP2, UCK1, WDR12, WWP1, WWP2, XXYLT1, ZC3H4, ZFAND3, ZFP69, ZNRF1

Column: bcd-21-0050_supp.table_1_suppst1.xlsx-F_823477_eWGS-gene_name; bcd-21-0050_supp.table_1_suppst1.xlsx-F_823477_eWGS-default_gene_name
Caption: Click here for additional data file
Genes (120): ABI1, ADK, AK7, ANK3, ARHGAP6, ARID1A, ARID2, ARID4B, BCL11B, C1QC, CALCRL, CCDC150, CD200R1L, CDH12, CHODL, CLEC7A, CNOT11, CNR1, CPSF6, CSMD3, CTNNBL1, DAAM1, DAPK2, DCAF5, DDX60, DENND1B, DHRS12, DHX30, DKK3, DMBT1, DMTN, DNMT3L, DOCK10, DOCK9, ENTPD5, EP300, GPR4, GRAP2, GRIK4, H3-5, HCFC2, IGF2R, IL1RAP, IMMP2L, ITFG1, JAK2, LDLRAD3, LITAF, LPP, LRRC28, MACF1, MAGI2, MAN1C1, MAP2, MAP3K2, MBD5, MORC3, MYH9, MYLK, N4BP1, NCOR1, NFASC, NOM1, NSMCE2, OR52B4, PCDHGA2, PCM1, PCYOX1L, PDE4D, PDE8A, PEX14, PIGH, PKD1L2, POLI, PPP4R1, PRKDC, PRPF18, PTGR3, PTPRJ, RALGAPA2, RAPGEF1, REV1, RGS7, RNF220, RUNX1, SCARB1, SEC24B, SEPTIN4, SGCG, SIRAL1, SLC19A1, SLC25A28, SLC30A6, SLC7A7, SMYD3, SOX18, SPATA17, SUMF1, TAS2R14, TENT5A, TLK1, TMEM117, TMEM132D, TMEM163, TMEM45B, TRAT1, TTC12, TXNL1, U2AF1, USP4, USP47, VCL, WDR27, WDR35, ZBTB20, ZDBF2, ZFHX4, ZFP91, ZHX2, ZNF438

Column: bcd-21-0050_supp.table_1_suppst1.xlsx-F_823477_eWGS-ensembl_gene_id
Caption: Click here for additional data file
Genes (118): ABI1, ADK, AK7, ANK3, ARHGAP6, ARID1A, ARID2, ARID4B, BCL11B, C1QC, CALCRL, CCDC150, CD200R1L, CDH12, CHODL, CLEC7A, CNOT11, CNR1, CPSF6, CSMD3, CTNNBL1, DAAM1, DAPK2, DCAF5, DDX60, DENND1B, DHRS12, DHX30, DKK3, DMBT1, DMTN, DNMT3L, DOCK10, DOCK9, ENTPD5, EP300, GPR4, GRAP2, GRIK4, H3-5, HCFC2, IGF2R, IL1RAP, IMMP2L, ITFG1, JAK2, LDLRAD3, LITAF, LPP, LRRC28, MACF1, MAGI2, MAN1C1, MAP2, MAP3K2, MBD5, MORC3, MYH9, MYLK, N4BP1, NCOR1, NFASC, NOM1, NSMCE2, OR52B4, PCDHGA2, PCM1, PCYOX1L, PDE4D, PDE8A, PEX14, PIGH, PKD1L2, POLI, PPP4R1, PRKDC, PRPF18, PTGR3, PTPRJ, RALGAPA2, RAPGEF1, REV1, RGS7, RNF220, RUNX1, SCARB1, SEC24B, SGCG, SIRAL1, SLC19A1, SLC25A28, SLC30A6, SLC7A7, SMYD3, SOX18, SPATA17, SUMF1, TENT5A, TLK1, TMEM117, TMEM132D, TMEM163, TMEM45B, TRAT1, TTC12, TXNL1, U2AF1, USP4, USP47, VCL, WDR27, WDR35, ZBTB20, ZDBF2, ZFHX4, ZFP91, ZHX2, ZNF438

Column: bcd-21-0050_supp.table_1_suppst1.xlsx-G_869586_eWGS-gene_name
Caption: Click here for additional data file
Genes (289): ABCA13, ABCB11, ACADSB, ACSS3, ADGRB1, AGAP3, AK8, ALDH5A1, ANGPT4, ANHX, ANK3, ANKRD20A1, ANKRD27, AP1G2, APCDD1L, APMAP, ARC, ARHGEF1, ARHGEF18, ARID4B, ARIH1, ARL15, ARMH3, ARMH4, ASXL1, ATRN, ATRNL1, BABAM2, BAHCC1, BANP, BMP1, BMPR2, BRCA1, BRPF1, BTBD3, C1orf167, CARMIL3, CCDC39, CCNG2, CD74, CDC14A, CDCA7, CEBPA, CHD6, CHODL, CILP2, CMTM8, CNTLN, CNTRL, COL12A1, COL8A1, CORO2A, CPB1, CPEB2, CPOX, CREBBP, CTCF, CUBN, CWF19L2, DAAM2, DAB1, DACT1, DAXX, DCSTAMP, DCUN1D2, DIP2A, DISP1, DLG2, DNAH11, DNAH7, DNAJB6, DNM2, DOK7, ECHS1, EDIL3, EED, EEF1AKMT1, EHBP1, EMP2, EN2, ENPP1, ERV3-1, ETV7, FAM53A, FBXO36, FBXW9, FFAR1, FHIT, FKBP1A, FLT3, FNDC3B, FNIP1, FPGT-TNNI3K, FSCN1, FSIP2, FUT8, FZD1, GABRB2, GABRR1, GATB, GDF5, GDPD5, GGCX, GLIS2, GPATCH2, GPR137, GPRC6A, GPX7, GRAP2, GSK3B, HBE1, HDAC9, HHAT, HHEX, HIBADH, HKDC1, HNMT, HS3ST5, HSD17B11, IGSF9B, IMPG1, INTS1, IRX4, JARID2, KALRN, KANSL1, KANTR, KCNK12, KCNT2, KCNV2, KDM2A, KIAA1328, KLHL24, KLHL4, KNG1, LEPR, LINGO2, LRRC8C, MACF1, MATCAP1, MBD5, MDFIC, MDP1, MED12L, MEF2A, MEIS1, MIB2, MRPL50, MTCL1, MVD, MYEOV, NAV1, NCOA7, NEDD4L, NEGR1, NF1, NKX1-1, NLRC5, NMNAT2, NOB1, NT5DC1, NUMA1, OLFML2B, OR1J1, ORC4, ORMDL3, OTOP1, PADI4, PARD3B, PARP15, PARVB, PASD1, PBX3, PCDH9, PCDHB14, PDE2A, PDLIM5, PDXDC1, PEX7, PHF14, PHF6, PIGL, PLCB4, PLEKHA7, PLEKHO1, POLN, PPP1R9A, PPP4R2, PRAC2, PRDM13, PRKAR1B, PROKR2, PRP4K, PRPF18, PRR5L, PTPRM, PTPRN2, PUDP, QRSL1, QTGAL, RALGAPA1, RALGPS2, RBM26, RBPMS, REPS2, RGCC, RGS12, ROBO2, RPTOR, RSBN1, RUNX1, SAMD12, SCN10A, SFI1, SH3GLB2, SHANK1, SHANK3, SLC25A29, SLC36A4, SMG1, SMIM8, SMYD3, SNAPC1, SORCS1, SPEG, SPMIP3, SSBP2, SSUH2, ST3GAL3, ST6GALNAC3, ST8SIA6, STAG1, STAR, STK3, STXBP5, SUZ12, SV2A, SYNPO2, TAS2R14, TAS2R42, TBC1D1, TBC1D15, TBC1D2, TBC1D5, TCF20, TCIRG1, TIMP2, TMEM117, TMEM151B, TMEM220, TMEM38B, TMEM71, TMTC3, TMTC4, TNRC6B, TONSL, TRIM33, TRPM3, TSPYL5, TTC3, TTN, TUBB, TXNDC11, U2SURP, UBXN7, UGGT2, USP25, USP6NL, VCAM1, VCP, VCX3B, VPS13B, VPS13D, VPS53, VPS8, VWA8, WDR49, WIPF2, WT1, WWOX, XKR6, YLPM1, YWHAH, ZBED1, ZBTB20, ZCCHC7, ZNF121, ZNF677, ZNRF3

Column: bcd-21-0050_supp.table_1_suppst1.xlsx-G_869586_eWGS-default_gene_name
Caption: Click here for additional data file
Genes (287): ABCA13, ABCB11, ACADSB, ACSS3, ADGRB1, AGAP3, AK8, ALDH5A1, ANGPT4, ANHX, ANK3, ANKRD20A1, ANKRD27, AP1G2, APCDD1L, APMAP, ARC, ARHGEF1, ARHGEF18, ARID4B, ARIH1, ARL15, ARMH3, ARMH4, ASXL1, ATRN, ATRNL1, BABAM2, BANP, BMP1, BMPR2, BRCA1, BRPF1, BTBD3, C1orf167, CARMIL3, CCDC39, CCNG2, CD74, CDC14A, CDCA7, CEBPA, CHD6, CHODL, CILP2, CMTM8, CNTLN, CNTRL, COL12A1, COL8A1, CORO2A, CPB1, CPEB2, CPOX, CREBBP, CTCF, CUBN, CWF19L2, DAAM2, DAB1, DACT1, DAXX, DCSTAMP, DCUN1D2, DIP2A, DISP1, DLG2, DNAH11, DNAH7, DNAJB6, DNM2, DOK7, ECHS1, EDIL3, EED, EEF1AKMT1, EHBP1, EMP2, EN2, ENPP1, ERV3-1, ETV7, FAM53A, FBXO36, FBXW9, FFAR1, FHIT, FKBP1A, FLT3, FNDC3B, FNIP1, FPGT-TNNI3K, FSCN1, FSIP2, FUT8, FZD1, GABRB2, GABRR1, GATB, GDF5, GDPD5, GGCX, GLIS2, GPATCH2, GPR137, GPRC6A, GPX7, GRAP2, GSK3B, HBE1, HDAC9, HHAT, HHEX, HIBADH, HKDC1, HNMT, HS3ST5, HSD17B11, IGSF9B, IMPG1, INTS1, IRX4, JARID2, KALRN, KANSL1, KCNK12, KCNT2, KCNV2, KDM2A, KIAA1328, KLHL24, KLHL4, KNG1, LEPR, LINGO2, LRRC8C, MACF1, MATCAP1, MBD5, MDFIC, MDP1, MED12L, MEF2A, MEIS1, MIB2, MRPL50, MTCL1, MVD, MYEOV, NAV1, NCOA7, NEDD4L, NEGR1, NF1, NKX1-1, NLRC5, NMNAT2, NOB1, NT5DC1, NUMA1, OLFML2B, OR1J1, ORC4, ORMDL3, OTOP1, PADI4, PARD3B, PARP15, PARVB, PASD1, PBX3, PCDH9, PCDHB14, PDE2A, PDLIM5, PDXDC1, PEX7, PHF14, PHF6, PIGL, PLCB4, PLEKHA7, PLEKHO1, POLN, PPP1R9A, PPP4R2, PRAC2, PRDM13, PRKAR1B, PROKR2, PRP4K, PRPF18, PRR5L, PTPRM, PTPRN2, PUDP, QRSL1, QTGAL, RALGAPA1, RALGPS2, RBM26, RBPMS, REPS2, RGCC, RGS12, ROBO2, RPTOR, RSBN1, RUNX1, SAMD12, SCN10A, SFI1, SH3GLB2, SHANK1, SHANK3, SLC25A29, SLC36A4, SMG1, SMIM8, SMYD3, SNAPC1, SORCS1, SPEG, SPMIP3, SSBP2, SSUH2, ST3GAL3, ST6GALNAC3, ST8SIA6, STAG1, STAR, STK3, STXBP5, SUZ12, SV2A, SYNPO2, TAS2R14, TAS2R42, TBC1D1, TBC1D15, TBC1D2, TBC1D5, TCF20, TCIRG1, TIMP2, TMEM117, TMEM151B, TMEM220, TMEM38B, TMEM71, TMTC3, TMTC4, TNRC6B, TONSL, TRIM33, TRPM3, TSPYL5, TTC3, TTN, TUBB, TXNDC11, U2SURP, UBXN7, UGGT2, USP25, USP6NL, VCAM1, VCP, VCX3B, VPS13B, VPS13D, VPS53, VPS8, VWA8, WDR49, WIPF2, WT1, WWOX, XKR6, YLPM1, YWHAH, ZBED1, ZBTB20, ZCCHC7, ZNF121, ZNF677, ZNRF3

Column: bcd-21-0050_supp.table_1_suppst1.xlsx-G_869586_eWGS-ensembl_gene_id
Caption: Click here for additional data file
Genes (286): ABCA13, ABCB11, ACADSB, ACSS3, ADGRB1, AGAP3, AK8, ALDH5A1, ANGPT4, ANHX, ANK3, ANKRD27, AP1G2, APCDD1L, APMAP, ARC, ARHGEF1, ARHGEF18, ARID4B, ARIH1, ARL15, ARMH3, ARMH4, ASXL1, ATRN, ATRNL1, BABAM2, BANP, BMP1, BMPR2, BRCA1, BRPF1, BTBD3, C1orf167, CARMIL3, CCNG2, CD74, CDC14A, CDCA7, CEBPA, CHD6, CHODL, CILP2, CMTM8, CNTLN, CNTRL, COL12A1, COL8A1, CORO2A, CPB1, CPEB2, CPOX, CREBBP, CTCF, CUBN, CWF19L2, DAAM2, DAB1, DACT1, DAXX, DCSTAMP, DCUN1D2, DIP2A, DISP1, DLG2, DNAH11, DNAH7, DNAJB6, DNM2, DOK7, ECHS1, EDIL3, EED, EEF1AKMT1, EHBP1, EMP2, EN2, ENPP1, ERV3-1, ETV7, FAM53A, FBXO36, FBXW9, FFAR1, FHIT, FKBP1A, FLT3, FNDC3B, FNIP1, FPGT-TNNI3K, FSCN1, FSIP2, FUT8, FZD1, GABRB2, GABRR1, GATB, GDF5, GDPD5, GGCX, GLIS2, GPATCH2, GPR137, GPRC6A, GPX7, GRAP2, GSK3B, HBE1, HDAC9, HHAT, HHEX, HIBADH, HKDC1, HNMT, HS3ST5, HSD17B11, IGSF9B, IMPG1, INTS1, IRX4, JARID2, KALRN, KANSL1, KANTR, KCNK12, KCNT2, KCNV2, KDM2A, KIAA1328, KLHL24, KLHL4, KNG1, LEPR, LINGO2, LRRC8C, MARCHF8, MATCAP1, MBD5, MDFIC, MDP1, MED12L, MEF2A, MEIS1, MIB2, MRPL50, MTCL1, MVD, MYEOV, NAV1, NCOA7, NEDD4L, NEGR1, NF1, NKX1-1, NLRC5, NMNAT2, NOB1, NT5DC1, NUMA1, OLFML2B, OR1J1, ORC4, ORMDL3, OTOP1, PADI4, PARD3B, PARP15, PARVB, PBX3, PCDH9, PCDHB14, PDE2A, PDLIM5, PDXDC1, PEX7, PHF14, PHF6, PIGL, PLCB4, PLEKHA7, PLEKHO1, POLN, PPP1R9A, PPP4R2, PRAC2, PRDM13, PRKAR1B, PROKR2, PRP4K, PRPF18, PRR5L, PTPRM, PTPRN2, PUDP, QRSL1, QTGAL, RALGAPA1, RALGPS2, RBM26, RBPMS, REPS2, RGCC, RGS12, ROBO2, RPTOR, RSBN1, RUNX1, SAMD12, SCN10A, SEM1, SFI1, SH3GLB2, SHANK1, SHANK3, SLC25A29, SLC36A4, SMG1, SMIM31, SMIM8, SMYD3, SNAPC1, SORCS1, SPEG, SPMIP3, SSBP2, SSUH2, ST3GAL3, ST6GALNAC3, ST8SIA6, STAG1, STAR, STK3, STXBP5, SUZ12, SV2A, SYNPO2, TAS2R42, TBC1D1, TBC1D15, TBC1D2, TBC1D5, TCF20, TCIRG1, TIMP2, TMEM117, TMEM151B, TMEM220, TMEM38B, TMEM71, TMTC3, TMTC4, TNRC6B, TONSL, TRIM33, TRPM3, TSPYL5, TTC3, TTN, TUBB, TXNDC11, U2SURP, UBXN7, UGGT2, USP25, USP6NL, VCAM1, VCP, VCX3B, VPS13B, VPS13D, VPS53, VPS8, VWA8, WDR49, WIPF2, WT1, WWOX, XKR6, YLPM1, YWHAH, ZBED1, ZBTB20, ZCCHC7, ZNF121, ZNF677, ZNRF3

Column: bcd-21-0050_supp.table_3_suppst3.xlsx-A_115225_P1_and_P2-gene; bcd-21-0050_supp.table_3_suppst3.xlsx-B_115225_R1_and_R2-gene
Caption: Click here for additional data file
Genes (76): ACTN4, AGFG2, BCL11B, CATSPERE, CBFB, CDK5RAP2, CELF2, CHST14, CKS2, COG5, COL7A1, DCUN1D2, DNMT3A, EIF4H, ELOVL7, ERG, ETV6, EXOC6, FAF2, FECH, FHAD1, FLT3, FRMD3, FUT8, GRIK1, GSK3B, IFNLR1, KIAA0586, KLC1, KLF12, LRBA, MAP1LC3B2, MED27, MKLN1, MTFR1, MYLK, MZT1, NCOA1, NELL2, NIPSNAP3B, ODAD4, OR5C1, PAK2, PDGFC, PHAF1, PHF14, PIGX, PIK3C2A, PIP4K2A, PLCL2, PRPF18, PTK2B, RAP1B, RP9, RPRD1A, RPS6KC1, RPS6KL1, RUNX1, SCFD1, SDE2, SH3RF2, SLC24A3, SMO, SNPH, SNRPN, STAT3, STT3B, TBP, TCF3, TMCC1, TULP4, WIPF2, XRCC4, ZBTB20, ZNF226, ZNF347

Column: bcd-21-0050_supp.table_3_suppst3.xlsx-C_220882_7_samples_5_times-gene
Caption: Click here for additional data file
Genes (514): ABO, ABTB3, ACP6, ACVR2A, ADAM22, ADAMTS2, ADAMTSL3, ADM2, AEBP2, AGFG2, AGTPBP1, AK5, AKAP13, AKAP7, AKT3, ALCAM, ALG14, ANGPT1, ANKIB1, ANO9, AP3B2, APPL1, ARFGEF1, ARHGAP15, ARHGEF35, ARHGEF9, ARID3B, ASAP2, ASPN, ASXL1, ATP11C, ATP2A2, ATP2B1, ATP5F1A, ATRX, ATXN1, AUTS2, BAIAP3, BARD1, BBS9, BCAS1, BEGAIN, BEST1, BLK, BMP1, BMPR2, BTBD9, BTNL9, C12orf75, C14orf93, C18orf21, C1GALT1, CACNA1C, CACNB2, CACNG1, CACNG5, CALCRL, CALD1, CALN1, CAMK2B, CARMIL1, CATSPERB, CBFA2T2, CC2D2B, CCDC102A, CCDC181, CCDC190, CDC27, CDH23, CDK14, CEBPA, CEP128, CEP295, CERS6, CETN3, CHCHD3, CHD7, CHRM5, CHST15, CKAP4, CLASRP, CLEC6A, CLSTN2, CNBD1, CNKSR2, COG7, COL12A1, COL22A1, COL23A1, COX10, CP, CPEB3, CPPED1, CROCC, CST5, CTBP2, CUL4A, CUL5, CWC27, CYB5R4, CYSTM1, CYTH3, DACH1, DCC, DCX, DGLUCY, DIAPH2, DLG2, DNAJC11, DNMT3A, DPY19L2, DRAM1, DSCAM, DST, DUS3L, DUSP16, E2F2, EDA2R, EDC3, EFHC2, EFL1, ELL, ELOVL5, ELP4, EMP2, ENG, EPHA8, EPHB1, EPHB2, EPM2A, EXT1, EYA1, EYS, FAF1, FAM220A, FAM81A, FAM8A1, FBN2, FBXO11, FBXO36, FCF1, FER, FGGY, FHDC1, FHIT, FILIP1L, FIP1L1, FLNC, FLT3LG, FLVCR2, FMN2, FNIP2, FOCAD, FOXN3, FRMD3, FRMD4A, FSTL3, FURIN, FXYD6-FXYD2, GABRB1, GABRR1, GAK, GAL3ST2, GCH1, GDF5, GFOD1, GGT1, GIPC1, GIT2, GK5, GLIS3, GLMP, GMPS, GNA14, GNE, GPC6, GPHN, GPR19, GPT2, GUCY1B1, HBE1, HERC6, HIP1R, HLA-DRB1, HLCS, HMGCL, HPS3, HPS4, HRH2, HSD11B2, HSPA14, IDE, IDH2, IFI16, IFT56, IGIP, IKZF3, IL12B, IL17B, IL6ST, INPP4A, INPP4B, INTS7, IQCM, ITIH2, ITK, ITPKB, ITPR1, ITPR2, JMJD1C, KANTR, KCNAB2, KCNK5, KCNT2, KCTD3, KDM2B, KDM5C, KHDRBS3, KHSRP, KIAA1217, KIAA1328, KIAA1671, KIF16B, KIFAP3, KIRREL3, KITLG, KLF12, KRR1, L3MBTL4, LAMP1, LAMP3, LCOR, LGALS3BP, LIPA, LMBR1, LMO7, LONRF2, LRBA, LRRC37A, LY75, LYPD5, MACROD2, MAD1L1, MAF, MAGI3, MAML3, MAP1A, MCCC2, MCM6, MED12L, MED13, MEGF8, MEPCE, METTL16, MGLL, MGST3, MIB1, MICAL3, MORC1, MR1, MRTFB, MSI2, MSR1, MSRA, MSRB3, MUC2, MYH10, MYO1E, MYOF, NAA25, NACC2, NAV3, NBDY, NBPF14, NCK2, NDRG3, NDUFS7, NHS, NKRF, NMD3, NONO, NOTCH2, NPM1, NR1H2, NRAS, NUP210L, NUTM2A, NVL, NXF3, OASL, OPA3, OR3A3, OSCP1, OXCT1, PACS1, PAM, PAPPA, PBLD, PDCD10, PDE4DIP, PDZD2, PHC2, PHEX, PHF11, PHF8, PHKA2, PHLDB3, PID1, PIGL, PIP5K1B, PIWIL4, PKN1, PLA2G6, PLAC1, PLEKHA5, POLL, POR, POU4F2, PPIP5K2, PPM1A, PPME1, PRELID3B, PRKAR1B, PRKG1, PRR16, PRR3, PRUNE2, PTF1A, PTGER4, PTPRD, QTGAL, QTMAN, RAB11A, RAB27A, RAB28, RALGPS1, RALYL, RAPGEF2, RASSF2, RBM19, RBMS1, RBPJ, RCOR3, RFFL, RFX1, RGMA, RGN, RGS12, RGS20, RGS6, RHBDD1, RHOQ, RIN2, RIOK3, RLF, RNASE9, RNF130, RNF175, RPL30, RPS6KC1, RRM2, RUFY2, RXYLT1, SCAI, SCAPER, SCML2, SCRG1, SEMA3C, SESN1, SETD3, SFI1, SFMBT1, SFT2D2, SGCD, SGO2, SGPL1, SH3BGRL2, SH3KBP1, SHQ1, SIAE, SIGLEC10, SIGLEC8, SKAP1, SKI, SLC12A7, SLC23A1, SLC25A21, SLC25A36, SLC25A37, SLC30A6, SLC30A8, SLC35F3, SLC38A1, SLC38A7, SLC44A2, SLC45A3, SLC9A6, SLFN12, SLFN12L, SLITRK4, SMARCD3, SMC3, SMIM20, SNTA1, SNX27, SNX8, SOX6, SP100, SPOCK1, SPOCK2, SPOP, SPTLC2, STAB2, STARD5, STAT5A, STAU2, STX8, SUCLG2, SYCP2, SYNE1, TACR1, TAF3, TAF4, TAFA1, TAFA2, TAPBP, TBC1D2B, TBL1XR1, TCEANC, TCF7L1, TECPR2, TENT5A, TEX2, THEMIS, THEMIS2, TLN2, TMC1, TMEM106A, TMEM117, TMEM131, TMEM132C, TMOD1, TMOD2, TNFRSF11A, TNFRSF11B, TNKS, TRAF3, TRAP1, TRIM6-TRIM34, TRIM9, TRIP4, TRRAP, TSHZ3, TSKS, TSNARE1, TSPAN8, TTC31, TTLL5, TTYH1, TXNL1, UAP1, UBE2A, UBE2Q2, UBE2Z, UBE3D, UBTD2, UBXN7, UGCG, UGGT1, UIMC1, ULK4, UNC13B, UNC13C, UPK2, URGCP, USP31, USP32, USP34, UST, VAV2, VIP, WDFY4, WDR33, WDR41, WDR88, WIPF1, WRNIP1, XYLT1, YEATS2, YES1, ZBTB43, ZC3H12B, ZCCHC12, ZCCHC7, ZDHHC15, ZDHHC21, ZDHHC9, ZFAND3, ZMIZ2, ZMPSTE24, ZNF223, ZNF236, ZNF25, ZNF365, ZNF385D, ZNF397, ZNF546, ZNF559-ZNF177, ZNF609, ZNF624, ZNF710, ZNF81, ZNF823, ZRANB3

Column: bcd-21-0050_supp.table_3_suppst3.xlsx-D_452198_P-gene
Caption: Click here for additional data file
Genes (49): ACOT7, AOC3, BTN2A2, CCDC32, CDCP1, CEP128, CXCL17, DEUP1, DNMT3A, DYNC2I1, DYSF, ELANE, ESCO2, FCHO1, FLT3, FOXP1, GGA2, IDH1, IDH2, KDM5B, KMT2D, L3HYPDH, LMBR1, LZTR1, MACF1, MIB2, MZT2A, NDFIP1, NPM1, NUP214, PAN2, PDE4D, POLA2, PSPH, PSRC1, RABGGTB, RPA1, RXFP2, SLCO3A1, SMAD6, SNRPN, SRCAP, TAF1, TNFRSF10B, TP53, XPO4, ZFP36L2, ZFP69, ZNF276

Column: bcd-21-0050_supp.table_3_suppst3.xlsx-E_452198_R-gene
Caption: Click here for additional data file
Genes (45): ACOT7, BTN2A2, CEP128, CXCL17, DIRAS3, DNMT3A, DYNC2I1, ELANE, ESCO2, FCHO1, FLT3, FOXP1, IDH1, IDH2, KDM5B, KMT2D, L3HYPDH, LMBR1, LZTR1, MACF1, MIB2, MZT2A, NDFIP1, NPM1, NUP214, PDE4D, POLA2, PSPH, RABGGTB, RARB, RPA1, RXFP2, SCN8A, SDAD1, SLCO3A1, SMAD6, SNRPN, SRCAP, SYTL4, TAF1, TNFRSF10B, TP53, XPO4, ZFP36L2, ZNF276

Column: bcd-21-0050_supp.table_3_suppst3.xlsx-F_508084_P-gene
Caption: Click here for additional data file
Genes (17): BOD1L1, BPNT1, FLT3, FOXP1, HELZ2, IKBKB, ITGA6, NEGR1, PPP2R5E, RABL6, SEL1L3, SERGEF, SMYD3, SPDL1, TNRC18, TRPM7, TXNDC11

Column: bcd-21-0050_supp.table_3_suppst3.xlsx-G_508084_R-gene
Caption: Click here for additional data file
Genes (24): ADAM22, BOD1L1, BPNT1, CDH9, FLT3, FOXP1, HELZ2, HSDL2, IKBKB, ITGA6, NEGR1, PDZD2, PPP2R5E, RABL6, SEL1L3, SERGEF, SMYD3, SPDL1, SVIL, TBX1, TNRC18, TRPM7, TSHZ2, TXNDC11

Column: bcd-21-0050_supp.table_3_suppst3.xlsx-H_823477_P1_and_P2-gene
Caption: Click here for additional data file
Genes (80): ABI1, ADK, ARHGAP6, ARID1A, ARID2, ARID4B, BCL11B, C1QC, CALCRL, CCDC150, CLEC7A, CNOT11, CPSF6, CSMD3, CTNNBL1, DAAM1, DAPK2, DCAF5, DDX60, DENND1B, DHRS12, DHX30, DOCK10, DOCK9, EP300, GRAP2, HCFC2, IGF2R, IL1RAP, IMMP2L, ITFG1, JAK2, LPP, LRRC28, MACF1, MAP3K2, MORC3, MYH9, MYLK, N4BP1, NCOR1, NSMCE2, PCDHGA2, PCM1, PCYOX1L, PDE4D, PEX14, PIGH, POLI, PPP4R1, PRKDC, PRPF18, PTGR3, PTPRJ, RALGAPA2, RAPGEF1, RNF220, RUNX1, SEC24B, SLC19A1, SLC25A28, SLC30A6, SLC7A7, SUMF1, TAS2R14, TENT5A, TLK1, TMEM163, TRAT1, TXNL1, U2AF1, USP4, USP47, VCL, WDR35, ZBTB20, ZDBF2, ZFP91, ZHX2, ZNF438

Column: bcd-21-0050_supp.table_3_suppst3.xlsx-I_823477_R1_and_R2-gene
Caption: Click here for additional data file
Genes (83): ABI1, ADK, AK7, ARHGAP6, ARID1A, ARID2, ARID4B, BCL11B, C1QC, CCDC150, CLEC7A, CNOT11, CPSF6, CSMD3, CTNNBL1, DAAM1, DAPK2, DCAF5, DDX60, DENND1B, DHRS12, DHX30, DNMT3L, DOCK10, ENTPD5, EP300, GPR4, GRAP2, HCFC2, IGF2R, IL1RAP, IMMP2L, ITFG1, JAK2, LPP, LRRC28, MACF1, MAP3K2, MORC3, MYH9, N4BP1, NCOR1, NSMCE2, PCM1, PCYOX1L, PDE4D, PDE8A, PEX14, PIGH, POLI, PPP4R1, PRKDC, PRPF18, PTGR3, PTPRJ, RALGAPA2, RAPGEF1, REV1, RNF220, RUNX1, SEC24B, SLC19A1, SLC25A28, SLC30A6, SLC7A7, SOX18, SUMF1, TAS2R14, TENT5A, TLK1, TMEM163, TRAT1, TXNL1, U2AF1, USP4, USP47, VCL, WDR27, ZBTB20, ZDBF2, ZFP91, ZHX2, ZNF438

Column: bcd-21-0050_supp.table_3_suppst3.xlsx-J_869586_P1_and_P2-gene
Caption: Click here for additional data file
Genes (208): ACSS3, ADGRB1, ALDH5A1, ANK3, ANKRD27, AP1G2, APMAP, ARC, ARHGEF1, ARHGEF18, ARID4B, ARIH1, ARL15, ARMH3, ARMH4, ASXL1, ATRN, ATRNL1, BABAM2, BAHCC1, BMP1, BMPR2, BRCA1, BRPF1, BTBD3, CARMIL3, CCNG2, CD74, CDC14A, CDCA7, CEBPA, CHD6, CHODL, CILP2, CMTM8, CNTLN, CNTRL, CORO2A, CPB1, CPOX, CREBBP, CTCF, CWF19L2, DAAM2, DAB1, DAXX, DCUN1D2, DIP2A, DNAJB6, DNM2, DOK7, ECHS1, EDIL3, EED, EEF1AKMT1, EN2, ERV3-1, FAM53A, FBXW9, FHIT, FLT3, FNDC3B, FNIP1, FPGT-TNNI3K, FSCN1, FUT8, FZD1, GABRB2, GATB, GDPD5, GLIS2, GPR137, GPX7, GRAP2, GSK3B, HBE1, HHAT, HHEX, HIBADH, HSD17B11, INTS1, JARID2, KANSL1, KANTR, KCNV2, KDM2A, KIAA1328, KLHL24, KLHL4, KNG1, LRRC8C, MACF1, MATCAP1, MDFIC, MDP1, MED12L, MIB2, MTCL1, MVD, NAV1, NCOA7, NEDD4L, NEGR1, NF1, NOB1, NUMA1, OR1J1, ORC4, ORMDL3, PADI4, PARD3B, PARP15, PARVB, PCDHB14, PDE2A, PDLIM5, PDXDC1, PHF14, PHF6, PIGL, PLCB4, PLEKHA7, PLEKHO1, POLN, PPP4R2, PRDM13, PRKAR1B, PRP4K, PRPF18, PRR5L, PTPRM, PTPRN2, QRSL1, QTGAL, RALGAPA1, RALGPS2, RBM26, RBPMS, REPS2, RGCC, RGS12, ROBO2, RPTOR, RSBN1, RUNX1, SFI1, SHANK1, SHANK3, SLC25A29, SLC36A4, SMG1, SMIM8, SMYD3, SNAPC1, SPEG, SSBP2, ST3GAL3, ST8SIA6, STAG1, STAR, STK3, STXBP5, SUZ12, SV2A, TAS2R14, TBC1D15, TBC1D2, TBC1D5, TCIRG1, TIMP2, TMEM117, TMEM220, TMEM38B, TMEM71, TMTC3, TMTC4, TNRC6B, TONSL, TRIM33, TRPM3, TSPYL5, TTC3, TTN, TUBB, TXNDC11, U2SURP, UGGT2, USP25, USP6NL, VCP, VCX3B, VPS13B, VPS13D, VPS53, VPS8, VWA8, WDR49, WIPF2, WT1, XKR6, YLPM1, YWHAH, ZBED1, ZBTB20, ZCCHC7, ZNF121, ZNF677, ZNRF3

Column: bcd-21-0050_supp.table_3_suppst3.xlsx-K_869586_R-gene
Caption: Click here for additional data file
Genes (176): ADGRB1, ALDH5A1, ANKRD20A1, ANKRD27, AP1G2, APCDD1L, ARHGEF1, ARID4B, ARIH1, ARL15, ARMH3, ASXL1, ATRN, BABAM2, BAHCC1, BMP1, BRCA1, BRPF1, CARMIL3, CCDC39, CD74, CDC14A, CDCA7, CEBPA, CMTM8, CNTLN, CNTRL, CPOX, CREBBP, CTCF, CWF19L2, DAXX, DCUN1D2, DIP2A, DNAJB6, DNM2, DOK7, ECHS1, EED, EEF1AKMT1, ERV3-1, FAM53A, FHIT, FKBP1A, FLT3, FNDC3B, FNIP1, FPGT-TNNI3K, FSCN1, FUT8, FZD1, GABRB2, GDPD5, GGCX, GPATCH2, GPR137, GPX7, GRAP2, GSK3B, HHAT, HHEX, HIBADH, HNMT, IGSF9B, INTS1, IRX4, JARID2, KANSL1, KANTR, KCNV2, KDM2A, KIAA1328, KLHL24, KLHL4, KNG1, LEPR, LINGO2, LRRC8C, MACF1, MATCAP1, MDFIC, MDP1, MIB2, MTCL1, MVD, NAV1, NCOA7, NEDD4L, NEGR1, NF1, NOB1, NT5DC1, NUMA1, OR1J1, ORC4, ORMDL3, PADI4, PARP15, PARVB, PCDHB14, PDE2A, PDLIM5, PDXDC1, PHF14, PHF6, PLEKHA7, PLEKHO1, POLN, PPP4R2, PRKAR1B, PRPF18, PUDP, QRSL1, QTGAL, RALGPS2, RBM26, REPS2, RGCC, RGS12, RPTOR, RSBN1, RUNX1, SFI1, SH3GLB2, SHANK1, SHANK3, SLC25A29, SLC36A4, SMG1, SMIM8, SMYD3, SNAPC1, SPEG, SPMIP3, SSBP2, ST3GAL3, ST6GALNAC3, STAG1, STAR, STXBP5, SUZ12, SV2A, TAS2R14, TAS2R42, TBC1D15, TBC1D2, TCF20, TCIRG1, TMEM117, TMEM220, TMEM38B, TMEM71, TMTC3, TMTC4, TONSL, TRIM33, TRPM3, TTC3, TTN, TUBB, U2SURP, USP25, USP6NL, VCP, VCX3B, VPS13B, VPS13D, VWA8, WIPF2, WT1, YLPM1, YWHAH, ZBED1, ZBTB20, ZCCHC7, ZNF677
